Paper: PMC12860476
Source: Rummagene, which extracts columns of genes from supplementary tables. Genes are given as human symbols even where the study used another organism, and not in the table's order.

Column: NIHMS2132770-supplement-6.xlsx-panin_ipmn_legit-Table_S4_Bulk_RNA-seq_Data_from_Laser_Capture_Microdissected_Epithelia_Related_to_Figure_2
Genes (812): A2M ABCG1 ABHD12B ABHD17A ACE2 ACP3 ACP7 ACSM2A ADA2 ADAM8 ADAMTS15 ADAMTS2 ADAMTS9 ADGRD1 ADH1B ADH1C ADH6 ADIPOR2 ADM2 ADRA2A AGAP3 AGT AIP AKAP19 AKNAD1 AKT3 ALDOB AMPD3 AMZ1 ANGPT1 ANGPT4 ANGPTL2 ANGPTL7 ANK2 ANKFN1 ANPEP ANTKMT ANXA4 ANXA9 APBA1 APCDD1 APOB AQP1 AREG ARHGEF39 ARHGEF4 ARRDC2 ARVCF ASF1B ASPN ATCAY ATF3 ATPAF2 AVIL AVPI1 B3GALT2 B3GNT6 BAAT BACH2 BBLN BCO1 BDH1 BEAN1 BGN BHMT BICC1 BICDL1 BICRA BLVRB BMP4 BMX BOK BORA BORCS5 BORCS7 BST2 BTBD9 C11orf24 C12orf57 C16orf54 C19orf33 C1QTNF5 C1R C1S C2 C2CD4A C2orf92 C3 C3orf52 C3orf70 C4B C4BPB C6 C7 CA13 CA9 CABP4 CACNG8 CACTIN CADM1 CALCRL CATIP CAV1 CBX6 CCDC167 CCDC198 CCDC200 CCDC28B CCDC3 CCDC38 CCDC80 CCDC9 CCND2 CCNF CCNO CD101 CD248 CD44 CD5 CD55 CD81 CDC25B CDC6 CDCA3 CDH5 CDK14 CEACAM5 CEACAM7 CEL CELA2A CELA3A CELA3B CELSR3 CENPL CES1 CFAP184 CFAP410 CFAP65 CFAP92 CFH CFTR CHAC1 CHADL CHI3L2 CHST6 CIAO3 CIMAP1C CLCA1 CLCA2 CLCN7 CLDN10 CLEC12A CLIC2 CMIP CMYA5 CNGB1 CNTN1 CNTN4 COL10A1 COL14A1 COL15A1 COL1A2 COL3A1 COL4A1 COL4A2 COL5A2 COL6A2 COL8A1 COL9A3 COMMD9 CORO2B CPA1 CPB1 CPE CPED1 CPS1 CPVL CREB3L1 CRISP3 CSMD2 CSRNP1 CTH CTHRC1 CTRB1 CTRB2 CTSK CUZD1 CYBA CYBRD1 CYP1B1 CYP2C8 CYP4F8 CYRIA CYYR1 DCDC2 DCN DDIT3 DDR2 DEPDC7 DIAPH3 DIO2 DISP2 DKK3 DLGAP1 DLL1 DMKN DOK6 DSC3 DUSP10 DUSP8 E2F2 EAF2 EBF1 ECM2 EDA2R EDIL3 EDNRA EGR1 EGR3 ELAPOR1 ELMO1 ELMO3 ELMOD3 ENKD1 ENPP1 ENPP5 ENTREP2 EPB41L3 EPHA2 EPHA3 ERICH5 ERP27 ESPL1 ETNPPL ETS2 EVI5L F3 FABP2 FABP6 FADS6 FAM167A FAM171B FAM177B FAM222A FANCA FANCG FANCM FAR2 FAS FAT4 FBLN1 FBN1 FBXL13 FCGR2B FER1L5 FERMT3 FES FFAR2 FFAR4 FGF2 FGFR1 FHL1 FHL5 FKRP FLNA FLRT2 FN1 FN3K FOSB FOXD4L5 FRAS1 FSCN1 FSIP1 FSTL1 FSTL4 FUT9 FXYD2 FZD7 GABRA4 GABRE GABRP GALNT6 GALNTL6 GAS2L3 GAS6 GASK1B GATA3 GC GCG GCNT3 GCSAM GDPD5 GFOD1 GIPR GJA1 GLI3 GLIPR1L2 GLIPR2 GMNN GNA14 GNE GNG2 GOLGA6L9 GPNMB GPR132 GPR153 GPR85 GRB14 GRIN2A GRIN2D GRK3 GSDMA GSE1 GSTA2 GTSE1 GUCY1A1 GUCY1A2 GUCY1B1 GUCY2C H2AC11 H2AC8 H3C6 HAND2 HBEGF HECTD2 HGF HHEX HHLA1 HIF3A HJURP HLA-DMA HLA-DRA HLA-DRB5 HLF HMCN1 HPSE HS3ST3A1 HSD11B1 HSD17B7 HSD17B8 HSD3B7 HSPB6 ICAM2 ID4 IER3 IER5 IER5L IFTAP IGF2 IGFBP3 IGFBP7 IGSF8 IL21R INAFM1 INS INTS5 IQUB IRAG1 IRAG2 IRAK1BP1 IRF4 ISLR ITGB2 ITGBL1 ITIH4 JCAD JPH1 KCNA7 KCNE1 KCNK3 KCNMB3 KCNN2 KDM6B KIF15 KIF18B KITLG KLHL32 KLK10 L3MBTL1 LAMA2 LAMB3 LAMTOR1 LAT LDLRAD3 LEKR1 LGALS1 LGSN LILRB3 LOX LPL LRRC19 LRRC2 LRRC32 LRRC4 LRRIQ4 LRRK1 LSM6 LTBP2 LTO1 LUM LY6D LY75-CD302 LY9 LYG2 MAGEB10 MAMDC4 MAP1B MAP4K2 MAPK10 MBD6 MC5R MCF2L MCM7 MEGF11 MEI1 MFSD2A MGP MIB2 MICAL3 MICALL2 MIDN MKI67 MLANA MME MMP16 MOCOS MOXD1 MRC2 MRPL40 MSMB MSRB3 MSS51 MT1A MTARC2 MTCL2 MTHFS MUC12 MUC13 MUC2 MUC21 MUC5AC MUCL3 MXRA8 MYL9 MYO15B MZB1 NCAPG2 NDN NDUFAF8 NECAB1 NECTIN3 NEDD9 NEIL3 NEURL1 NEUROD1 NEXMIF NICN1 NID2 NMT2 NOTCH4 NOTO NPIPA8 NPIPB11 NPIPB3 NPIPB5 NPL NPR3 NR1D1 NR2F1 NR4A1 NR5A2 NR6A1 NRCAM NRXN3 NSG1 NT5DC2 NTM NTRK2 NUDT1 NUF2 NUPR1 NUTM2E ODC1 OGN OLAH OLFML1 OLFML2A OMD OPRD1 ORM2 OSBPL6 OTUD7A P2RY1 P2RY6 PARM1 PARS2 PBOV1 PCDH17 PCDH7 PCDHA10 PCDHB16 PCDHB9 PCLO PCOLCE PCSK1 PCSK5 PDE3A PDE4B PDGFRB PDPK1 PDZRN3 PEG3 PGBD5 PGGHG PGR PIGBOS1 PIGR PIH1D2 PIK3AP1 PIK3C2G PIK3CG PIP4P2 PKD1L2 PKD2 PKHD1 PKNOX2 PLA2G1B PLA2G4F PLAT PLAUR PLB1 PLCG2 PLCXD1 PLCZ1 PLEKHG3 PLK2 PLSCR2 PLTP PNLIP POLR1E PON3 POU2F2 POU5F1 POU6F2 PPM1N PPP1R15A PPP1R3C PRELID3A PRELP PREX2 PRKAR2B PRKG2 PRR11 PRR4 PRR5 PRRX1 PRUNE2 PSAPL1 PSAT1 PSENEN PSG4 PSTPIP2 PTGDS PTGES PTGES3L PTGIS PTGS1 PTK7 PTPN22 PTPRZ1 PYCR3 PYGO1 QSOX2 RAB15 RAB3C RAB43 RABEP2 RAD9B RAMP2 RAPGEF3 RAPGEF4 RARRES2 RASA3 RASAL1 RASD1 RASL11B RAVER1 RBP4 RBPMS2 RCAN2 RCBTB2 RECQL5 REDIC1 REEP1 REEP4 REG3A REG4 REXO1 RGL1 RGS13 RIMS3 RMDN2 RND1 RNF125 RNF32 ROR2 RPL36A RPL39 RPS29 RPS6KA6 RPS6KL1 RSL24D1 RTEL1 RYR2 SALL2 SAMD5 SBF1 SCG5 SCN7A SCN8A SCNN1G SCPEP1 SCRN1 SEC14L6 SEMA6D SERHL2 SERPINA6 SERPINF1 SETD9 SFRP4 SGCD SGSM1 SHC4 SHE SHISA2 SIM1 SLAMF7 SLC12A8 SLC13A4 SLC14A1 SLC15A1 SLC15A2 SLC16A1 SLC19A3 SLC25A14 SLC26A11 SLC27A3 SLC2A12 SLC2A2 SLC30A8 SLC38A11 SLC39A5 SLC39A8 SLC3A1 SLC46A3 SLC4A4 SLC4A8 SLC52A1 SLC5A1 SLC5A6 SLC7A2 SLC7A7 SLC9A9 SLCO2B1 SLCO4A1 SLF1 SLFN13 SLX4 SMG8 SMIM10L2A SMIM31 SMIM35 SMIM47 SNAI2 SNAP25 SNCA SNX11 SOCS3 SPAG5 SPARC SPARCL1 SPDYE10 SPDYE15 SPDYE18 SPDYE2 SPDYE21 SPDYE6 SPINK4 SPOCK1 SPOCK2 SPP1 SPPL2B SRPX SSPN SSTR1 ST20-MTHFS ST8SIA5 STAG3 STARD9 STXBP1 SUCNR1 SULF1 SV2B SVEP1 SYCP2L SYNGR1 SYNJ2BP-COX16 SYT11 SYTL3 TACR2 TATDN1 TBC1D2 TBC1D9 TBL3 TBX2 TBX3 TCIM TCN2 TECRL TENT5B TFPT TGFB2 TGFB3 TGFBI TGM2 THBS2 THBS4 THEMIS2 THOP1 THY1 TIGD2 TIMP3 TMEM119 TMEM234 TMEM25 TMEM37 TMEM61 TMEM8B TNC TNFRSF11B TNFRSF13C TNIP3 TOX TP53INP2 TPD52L1 TPPP TPX2 TRAM2 TRAPPC6A TREML2 TRIM11 TRIM3 TRPA1 TRPC1 TTYH3 TWF2 UBE2C UBXN10 UGT2A3 UQCC3 USP18 VAV3 VCAM1 VEGFC VNN2 WASHC1 WDR72 WDR87 WEE1 WFDC1 WIPI1 WNK3 WNT7B WNT9A WSCD1 XRCC3 YEATS4 ZBTB47 ZBTB49 ZC3H12A ZCCHC24 ZEB1 ZEB2 ZFHX2 ZFHX4 ZFP41 ZG16 ZNF133 ZNF14 ZNF169 ZNF181 ZNF254 ZNF257 ZNF304 ZNF335 ZNF415 ZNF423 ZNF443 ZNF454 ZNF503 ZNF567 ZNF595 ZNF598 ZNF610 ZNF653 ZNF670 ZNF676 ZNF727 ZNF844 ZNF99 ZNRF3 ZSWIM9
